Source: Rummagene, which extracts columns of genes from supplementary tables. Genes are given as human symbols even where the study used another organism, and not in the table's order.

Genes (162): A2M, ACE, ADCY8, ADCY9, ADD1, ADM, ADRB2, AGT, AGTR1, ALOX5, ALOX5AP, ANXA2, ANXA5, APBB2, APOA1, APOE, APP, BACE1, BACE2, BDNF, BMP6, CACNA1A, CAMK2G, CBS, CCL2, CD14, CHRNA4, CHRNB2, COL3A1, COL4A1, COMT, CPB2, CRMP1, CRP, CSF2, CST3, CTNNA3, CXCL8, CYBA, CYP11B2, DCDC2, DES, ECE1, EDN1, ERG, ESR1, ESR2, F10, F13A1, F13B, F2, F2R, F2RL1, F3, F5, F7, FABP2, FGA, FGB, FGG, GAPDHS, GATA4, GNB3, GRIN2A, GRIN2B, GRPEL1, HTRA2, ICAM1, IDE, IGF1, IL10, IL1A, IL1B, IL1RN, IL6, IL6R, ITGA2, ITGA2B, ITGB3, LETM1, LMNA, LPL, LRP8, LRRK2, LTA, LTA4H, LTB4R2, LTC4S, MAPT, MET, MMP3, MMP9, MPO, MTHFR, NCSTN, NDUFS4, NGF, NGFR, NOS1, NOS2, NOS3, NOTCH3, NPPA, NRG1, NTF3, NTF4, NTRK1, NTRK2, NTRK3, PARK7, PAWR, PAXIP1, PDE4D, PLAT, PLAU, PLG, PNMT, PON1, PRKCA, PROC, PROCR, PROS1, PROZ, PSEN1, PSEN2, PTGS2, RTN4, SCNN1A, SCNN1B, SCNN1G, SELL, SELP, SERPINC1, SERPINE1, SERPINE2, SNCA, SNCB, SORL1, SORT1, TEK, TF, TFAM, TFCP2, TFPI, TGFB1, TGFB2, TGFB3, TGFBR3, THBD, THBS2, THBS4, TLR4, TNF, TRPS1, UBQLN1, UCHL1, VCAM1, VEGFA, VLDLR, VTN, VWF, WWC1
Column: 1471-2350-8-S1-S15-S1.doc-1-Gene
Caption: and normative values for the Framingham Original and Offspring cohorts have been previously published [**1**]  Additional file 1Details of test source and parameters used to define each individual test and factor are outlined in Additional Table 1. All SNPs within 60 kb of the candidate genes are listed in Additional Table 2  Click here for file

Genes (26): CDH10, CDH4, CLYBL, CNTN5, CTDSPL, CTNNB1, DDX18, DIRAS2, DNAJC1, EHF, ERBB4, GPC6, ITPRID1, LRRK1, MTURN, NCAPD3, NNMT, PDLIM5, PPM1E, RGS6, SORL1, TARBP1, TFAP2B, UBR3, VIPR2, ZNF717
Column: 1471-2350-8-S1-S15.nxml--Unnamed_6
Caption: Table **3**  SNP Associations with a GEE or FBAT p-value < 0.001 for selected phenotype and p values < 0.01 for at least two other phenotypes within selected group of related phenotypesC1orf87LRRC1PDE3ASCN8AGeneANKS1PRC1PDE4BTMEM75LUZP2RNF43KHDRBS2CCDC60RAD51CEDARADDRAD51

Genes (14): ANKS1A, C1orf87, CCDC60, EDARADD, KHDRBS2, LRRC1, LUZP2, PDE3A, PDE4B, PRC1, RAD51, RAD51C, RNF43, SCN8A
Column: 1471-2350-8-S1-S15.nxml--Gene

Paper: PMC1995608
